Source: Rummagene, which extracts columns of genes from supplementary tables. Genes are given as human symbols even where the study used another organism, and not in the table's order.

Genes (382): ABL1 ACLY ACSL1 ACSS2 ACTB ACVRL1 ADAR AKT1 AKT1S1 AKT2 AMBRA1 ANXA1 ANXA7 AR ARAF ARHGAP45 ARID1A ASNS ATG3 ATG4B ATG5 ATG7 ATM ATP5F1A ATP5PD ATR ATRX AURKA AURKB AXL BABAM1 BAD BAK1 BAP1 BAX BBC3 BCL2 BCL2A1 BCL2L1 BCL2L11 BECN1 BID BIRC3 BRAF BRCA1 BRD4 CA9 CANX CASP3 CASP7 CASP8 CAV1 CCNB1 CCND1 CCND3 CCNE1 CD2 CD274 CD276 CD38 CD4 CD44 CD5 CD68 CD74 CDC25C CDC6 CDH1 CDH2 CDH3 CDK9 CDKN1A CDKN1B CDKN2A CDT1 CENPA CHD1L CHEK1 CHEK2 CIITA CLDN7 COG3 COL6A1 COPS5 COX4I1 CRABP1 CRABP2 CREB1 CSK CTNNB1 DAPK1 DAPK2 DDB1 DDR1 DIABLO DLAT DNM1L DNMT1 DPP4 DUSP4 DUSP6 DVL3 E2F1 EEF2 EEF2K EGFR EIF2AK3 EIF4E EIF4EBP1 EIF4G1 ELK1 ENO1 ENO2 ENY2 EPHA2 EPPK1 ERBB2 ERBB3 ERCC1 ERCC4 ERCC5 ERRFI1 ESR1 ESRRA ETS1 FABP5 FANCD2 FASN FGF2 FN1 FOXM1 FOXO3 FRS2 G6PD GAB2 GAPDH GATA3 GATA6 GCLC GCLM GGPS1 GJA1 GLI1 GLI3 GLS GLUD1 GRB2 GRB7 GSK3B GYS1 GZMB H2AX H2BC3 HES1 HIF1A HK1 HK2 HLA-DQA1 HLA-DRA HNRNPK HSBP1 HSPA1A HSPA5 HSPA9 HSPD1 HUWE1 IDO1 IGF1R IGFBP2 IGFBP3 IL6 INPP4B INSR IRF1 IRF3 IRS1 IRS2 ITGA2 ITGB1 JAG1 JAK2 JUN KAT2A KDR KIT L1CAM LAD1 LCK LDHA LIG4 LRP6 LYN MAP2K1 MAP2K2 MAPK14 MAPK7 MAPK8 MAPK9 MAPT MCL1 MDM2 MECOM MET MFN1 MFN2 MIF MITF MKNK1 MLANA MLH1 MLKL MMP14 MMP2 MR1 MRAP MS4A1 MSH2 MSH6 MSI2 MT-CO1 MTOR MTSS1 MUC1 MYC MYH11 MYH9 NAPSA NDRG1 NDUFB4 NF2 NFE2L2 NKX2-1 NOTCH1 NOTCH3 NQO1 NR2F2 NR3C1 NRAS NRG1 PAICS PAK1 PAK4 PARG PARK7 PARP1 PAX6 PAX8 PCNA PDCD1 PDCD4 PDHA1 PDK1 PDPK1 PEA15 PECAM1 PGR PHGDH PHLPP1 PIK3CA PIK3CB PIK3R1 PKM PKMYT1 PLCG1 PLCG2 PLK1 PMEL PMS2 POLG POU5F1 PPIF PRC1 PREX1 PRKAA2 PRKAR1A PRKCA PRKCD PTCH1 PTEN PTGS2 PTK2 PTK2B PTPN11 PTPN12 PTPRC PXN PYGB PYGM RAB25 RAD17 RAD23A RAD50 RAD51 RAF1 RB1 RBBP8 RBM15 RELA RHEB RICTOR RIPK1 RIPK3 RPA2 RPS6 RPS6KA1 RPS6KB1 RPTOR RRM1 RRM2 S100A4 SCD SDHA SDHB SERPINE1 SFRP1 SGK1 SGK3 SHC1 SLC16A3 SLC1A5 SLFN11 SMAD1 SMAD3 SMAD4 SNAI1 SOD1 SOD2 SOX17 SOX2 SOX7 SRC SRSF1 STAT1 STAT3 STAT5A STING1 STMN1 SYK TFAM TFRC TGM2 TIGAR TNFRSF12A TNFRSF4 TP53 TP53BP1 TRAP1 TRIM25 TRIM28 TRIP13 TSC1 TSC2 TUFM TWIST1 TYRO3 UBAC1 UBQLN4 ULK1 UQCRC2 UVRAG VASP VAV1 VCL VDAC1 VHL VTCN1 WEE1 WIPI1 WIPI2 WWTR1 XBP1 XIAP XPA XRCC1 YAP1 YBX1 YES1 YWHAB YWHAE YWHAZ ZAP70 ZEB1
Column: 41408_2024_1196_MOESM4_ESM.xlsx-Current_Expanded_Ab_List_4-Unnamed_3

Genes (43): ACYP1 AGMAT AK2 ALDH6A1 CBR4 CD79B CEACAM1 CISD1 DEMA1 DTD2 ELAVL1 FANCL FBXO22 GPALPP1 GTF2H1 HDDC3 HIKESHI IL7 KMT5B KPNB1 LBH MSH2 MTNAP1 ORAI3 OSGEPL1 PCMTD1 PPM1K PRIMPOL RAD51C RNASEL RSBN1L SAMD9L SLC35B3 SOS1 SPIN3 TBCK THYN1 TIA1 TNFRSF17 TRMT13 UGDH ZFP64 ZNF573
Column: 41408_2024_1196_MOESM6_ESM.xlsx-Set1_upregulated-Unnamed_5

Genes (44): ACOT13 AK2 COG4 CPAP CSK CWC27 CYB561A3 ECHS1 EIPR1 ELAVL1 FCMR FIG4 HDDC3 HIKESHI HNRNPA2B1 HSDL2 IKBKB KATNBL1 LARS1 LYRM7 MTIF3 PCMTD1 PDCD6IP PNKD PRIMPOL PRPSAP1 RNASEH2A SERPINI1 SLC38A10 SMARCAL1 SMIM14 STYXL1 TBCK TFB1M THYN1 TIA1 TIMMDC1 TMEM218 TMEM260 TMT1A TRAPPC12 TRMT13 VPS45 ZNF559
Column: 41408_2024_1196_MOESM6_ESM.xlsx-Set2_upregulated-Unnamed_5

Genes (46): ALDH6A1 ALOX5AP ANAPC16 APOBEC3C ARV1 BBS10 BPNT1 BRK1 CAT CD79B COX11 CREBL2 CYSLTR1 FCMR FCRLA FCRLB HDDC3 HPF1 IL24 LBH LCP1 LEAP2 LIPA MBLAC2 MRPL24 OPN3 PDK2 PIN4 PTGR3 PTPN18 RALBP1 RNF170 SH2D3C SIGMAR1 SMIM14 TALDO1 TCEANC2 TIPE1 TLR10 TMEM14C TMEM218 TMT1A UNG ZNF559 ZNF780B ZNF792
Column: 41408_2024_1196_MOESM6_ESM.xlsx-Set3_upregulated-Top_50_upregulated_genes_in_BTK-High_cohort_in_Set3

Genes (47): ALDH6A1 ALOX5AP ANAPC16 APOBEC3C ARV1 BBS10 BPNT1 BRK1 CAT CD79B COX11 CREBL2 CYSLTR1 FCMR FCRLA FCRLB HDDC3 HPF1 IL24 LBH LCP1 LEAP2 LIPA MBLAC2 MRPL24 NCOR2 OPN3 PDK2 PIN4 PTGR3 PTPN18 RALBP1 RNF170 SH2D3C SIGMAR1 SMIM14 TALDO1 TCEANC2 TIPE1 TLR10 TMEM14C TMEM218 TMT1A UNG ZNF559 ZNF780B ZNF792
Column: 41408_2024_1196_MOESM6_ESM.xlsx-Set3_upregulated-Unnamed_5

Genes (48): ADAMTSL3 ADTRP ANKRD53 APOD BEND3 BSN C17orf107 CABLES1 CAVIN1 CCDC141 CD69 CD83 CELSR3 CHDH CLDN1 CPEB1 CTLA4 DRC5 DUSP4 EGR2 ENDOU GNG8 GPLD1 HS3ST1 IGSF3 IL17RB IRS1 IRS2 JAM2 JUN KIF5A MYL9 PELI1 PFN2 PMAIP1 PMFBP1 PSORS1C1 RASGRP3 SAXO5 SPAG4 STX1B TMEM151B TOX2 TRIB1 XKRX ZBTB10 ZNF385C ZSWIM5
Column: 41408_2024_1196_MOESM6_ESM.xlsx-Set4_upregulated-Top_50_upregulated_genes_in_BTK-High_cohort_in_Set4

Genes (47): ADAMTSL3 ADTRP ANKRD53 APOD BEND3 BSN C17orf107 CABLES1 CAVIN1 CCDC141 CD69 CD83 CELSR3 CHDH CLDN1 CPEB1 CTLA4 DRC5 DUSP4 EGR2 ENDOU GPLD1 HS3ST1 IGSF3 IL17RB IRS1 IRS2 JAM2 JUN KIF5A MYL9 PELI1 PFN2 PMAIP1 PMFBP1 PSORS1C1 RASGRP3 SAXO5 SPAG4 STX1B TMEM151B TOX2 TRIB1 XKRX ZBTB10 ZNF385C ZSWIM5
Column: 41408_2024_1196_MOESM6_ESM.xlsx-Set4_upregulated-Unnamed_5

Genes (47): APPL1 BARX2 BCAS4 BMP8B CACNA1B CARMIL1 CFAP263 CLEC17A CLIC4 CRB3 CTPS2 DAZL DKKL1 ENPP2 FILIP1L H3-5 HSF5 IGF2BP3 IL4R KBTBD8 KLHL33 KREMEN2 LEKR1 MACIR MRC1 MST1R MYO1D MYO1E MYO5C NRCAM NTNG1 PNMA6A QRSL1 RASA1 RHOB RNF43 RRAS2 SFTPB SKOR1 SPATS2L STAP1 TBC1D1 VASH2 WSB2 ZNF107 ZNF275 ZNF665
Column: 41408_2024_1196_MOESM6_ESM.xlsx-Set5_upregulated-Top_50_upregulated_proteins_in_BTK-High_cohort_in_Set5

Genes (41): ADNP2 AREG ARID5A BHLHE40 BLTP3B C5AR1 CLEC7A CREM DBF4 DDX21 EIF2AK3 ETF1 FOSL2 HECA IDS IFNGR1 IL6ST ISCA1 ITPRIP KLF3 METRNL MGAT4A MTMR6 NAMPT NINJ1 NR4A2 NRROS OPA1 PER1 PFKFB3 PIM3 RAB20 RARA RELL1 RNMT SAR1A SH2B3 SMAD7 TP53INP2 UPP1 ZNF331
Column: 41408_2024_1196_MOESM7_ESM.xlsx-Set1_downregulated-Unnamed_5

Genes (40): AGFG1 AHCTF1 AP1G1 ARID5A ARIH1 BMAL1 CASZ1 CCDC47 CCDC93 CHD1 CSNK1D DCP1A EIF2AK3 ELL2 FXR1 GMEB2 IDS IL6ST LUC7L2 MED23 MTMR6 NDUFAF5 NLGN3 NOP58 NUP58 OPA1 PSMD12 RAB8B RANBP2 RLF RPS6KB1 SLC49A4 SNIP1 SPTLC1 SYAP1 TBC1D15 TP53BP2 TYW5 UBE2A USP42
Column: 41408_2024_1196_MOESM7_ESM.xlsx-Set2_downregulated-Unnamed_5

Genes (50): ARHGAP25 ARPP19 ARSI CEBPZ CFAP20 DBF4 DDX21 DDX24 DUSP10 ELF1 ESS2 ETF1 EZR GMEB2 GPATCH3 GTF2B IDI1 IST1 JMY LYSMD3 MAPK6 MASTL MORF4L2 NAF1 NOP58 PER1 PI4K2A PIGA PNO1 PPIL4 PRDM2 RAB21 RLF RNMT SAR1A SECISBP2L SELENOK SNIP1 SRPRA SUPV3L1 TMF1 UTP15 WBP11 WHAMM ZBTB21 ZC3H15 ZNF136 ZNF410 ZNF766 ZUP1
Column: 41408_2024_1196_MOESM7_ESM.xlsx-Set3_downregulated-Top_50_downregulated_genes_in_BTK-High_cohort_in_Set3; 41408_2024_1196_MOESM7_ESM.xlsx-Set3_downregulated-Unnamed_5

Genes (49): ACTN1 ADD2 ASCL2 CD2 CD247 CD300A CD7 CLCF1 CYB561 DENND3 DRC2 EBF1 FCGR3A FUT7 FYB1 GAS6 GIMAP1 GIMAP4 GIMAP5 GIMAP6 GIMAP7 GLRX GRAP2 HAVCR2 IL7R ITGAL ITGB2 ITK LARGE1 LPAR6 NACC2 NHSL2 PDE3B PHLDB2 PMEPA1 PTGS1 PXDC1 SAMHD1 SCARB1 SLC11A1 SLCO3A1 SMAGP STAT4 STING1 SVIL TSPAN14 TTYH2 UBASH3A WNT10B
Column: 41408_2024_1196_MOESM7_ESM.xlsx-Set4_downregulated-Top_50_downregulated_genes_in_BTK-High_cohort_in_Set4; 41408_2024_1196_MOESM7_ESM.xlsx-Set4_downregulated-Unnamed_5

Genes (49): AAK1 ABI3 ADAMTS10 ADGRG5 ADGRL1 AFAP1 ATP10A BEX3 CACNA1I CD300A CD7 CHN2 CSGALNACT1 DENND3 DRC2 EIF4E3 FAH GBP1 GBP5 GDPD5 GIMAP1 GIMAP4 GLRX GNGT2 GRAP2 ICOS IER5L JAKMIP2 LIMA1 LMTK3 LRFN3 MAL MICAL2 MYO1F NELL2 NPDC1 NRGN PAG1 PKP4 PLEKHG3 SEMA4C SLCO3A1 STING1 SV2A TMEM204 TMEM229B TNFRSF25 TSHZ3 ZNF80
Column: 41408_2024_1196_MOESM7_ESM.xlsx-Set5_downregulated-Top_50_downregulated_proteins_in_BTK-High_cohort_in_Set5

Genes (14): APAF1 BAK1 BAX BID BOK CASP3 CASP7 CASP8 CASP9 CYCS DIABLO FADD HTRA2 PMAIP1
Column: 41408_2024_1196_MOESM10_ESM.xlsx-Sheet1-Supplemental_Table_9_Proapoptotic_genes_and_proteins

Paper: PMC11655949
